Paper: PMC11366651
Gene lists read by software from the paper's tables and supplementary files (Rummagene). Names were converted to human gene symbols, whatever the organism studied; row order is not kept.

Column: Table1.xlsx-BRCA-Gene
Genes (184): CCL22, SCARB2, QRSL1, RPA1, GOLGA8A, PCOLCE2, APBB2, ASF1A, PPP1R2, CD84, CCL17, LRBA, ZNF747, MEF2C, DYSF, MS4A1, SCG5, CD3E, FDX1, UBE2L3, TECPR2, CYP4F3, CYBB, CD209, CLEC5A, ALDH1B1, GLDC, LEPROTL1, TNFRSF10C, ZEB1, EMP1, BCL11A, FRYL, TLE5, PSMD4, MS4A4A, PHF10, CXCL5, GAGE2A, FLT3LG, GZMM, FGF18, FCGR3B, COL8A2, GNG7, TCL1A, FCAR, NCALD, CD8B, NUP107, ALPL, CD72, XCL2, BCL2, ABCB4, SLC30A5, CHI3L1, SH2D1A, HLA-DQA1, CXCR2, PRKCQ, CSF3R, MSR1, PRR5, CR2, ATL2, ME1, DDX50, SGMS1, CD3G, ZFP36L2, FPR2, BST1, SLC15A2, OSBPL10, PF4, BATF, CREB5, ZNF205, CD6, FAM111A, ABT1, SPN, SEC24C, MME, BCL11B, SF1, THUMPD1, ZNF22, TBCC, HPSE, HSD11B1, PPP2R5C, ZNF91, SLC25A12, ANP32B, S100A12, SLC25A37, ICOS, SULT1C2, APOE, FUT5, CPPED1, CD163, CD28, CD8A, CD3D, SLC22A4, PDE4B, ATF2, MGAM, FZR1, VAMP2, GIMAP5, TBXA2R, SCN3A, CD93, CDKN2AIP, FPR1, ZNF609, GPC4, ADARB1, CEACAM3, CAMLG, MCM3AP, TRAT1, SKAP1, MRC2, LCK, FN1, RBM3, CD96, PNOC, TCTN2, TSC22D3, PTGDS, CD68, CHIT1, GM2A, MICAL3, TRPV6, BCAT1, CXCR1, ITM2A, KCNJ15, CDC5L, PRF1, COCH, BACH2, BLK, LILRB2, LIME1, HAUS3, MARCO, SPIB, CRISPLD2, NPR1, CD19, CD2, CCL7, ZNF528, SLC16A7, LDB3, CCL13, ATG7, CCR9, RAI14, CTSK, TNFRSF17, G0S2, FCRL2, SIGLEC5, KANK2, TMC6, HLA-DOB, PRX, NCR1, COLEC12, PPFIBP2, BLNK, MAPRE3, PDLIM4, GADD45A, KLF9

Column: Table1.xlsx-LIHC-Gene
Genes (54): ZFP36L2, PHF10, BST1, CHI3L1, MRC2, FPR1, CDC5L, CD8A, ABCB4, OSBPL10, BCL11B, TBCC, ZNF91, CD6, CEACAM3, HPSE, CCL17, SLC16A7, CXCR1, MME, PF4, SLC25A12, G0S2, FCGR3B, CD93, CDKN2AIP, LDB3, SF1, SULT1C2, QRSL1, XCL2, CCR9, TNFRSF10C, MS4A4A, ZNF609, PSMD4, TBXA2R, MICAL3, CD209, SCN3A, LIME1, MCM3AP, DNAJB1, ZNF747, DNASE2B, GLDC, TRPV6, TECPR2, LRBA, NUP107, S100A12, BCAT1, PPP4R3A, PPFIBP2
